Gene lists read by software from the paper's tables and supplementary files (Rummagene). Names were converted to human gene symbols, whatever the organism studied; row order is not kept.

Genes (6): ANXA4 EPAS1 FXYD2 GAL3ST1 IGFBP3 TESC
Column: DataSheet1.PDF-0-Unnamed_1

Genes (13): AK4 ANKRD37 BNIP3 BNIP3L CYP1B1 DDIT4 HIF1A HILPDA KDM3A PDK1 PGK1 POFUT4 ZNF292
Column: DataSheet1.PDF-2-class

Genes (15): AK4 ARLN BNIP3 BNIP3L FAM162A HIF1A HILPDA KDM3A NARF P4HA1 PDK1 PGK1 SLC16A3 SNAPC1 ZNF292
Column: DataSheet1.PDF-2-class_2

Genes (13): ARLN BNIP3 BNIP3L CCN5 FAM162A GPI HIF1A P4HA1 PDK1 PGAM1 PGK1 SLC16A3 TPI1
Column: DataSheet1.PDF-2-class_4

Genes (13): ANGPTL4 BHLHE40 DDIT4 ELF3 EPAS1 HILPDA IGFBP3 NSFL1C PDE4D PLIN2 POLDIP3 SLC2A3 VPS35
Column: DataSheet1.PDF-2-class_PGcKl1ass

Genes (14): ANGPTL4 BNIP3 DKK1 EGLN3 EIF6 ELK4 EPAS1 GTF3C6 HILPDA IGFBP1 IGFBP3 NDRG1 PRKAG2 SEMA4B
Column: DataSheet1.PDF-2-class_6

Genes (15): ALDH3A1 ANXA4 ATP1B1 BNIP3 EPAS1 FAM162A FTL FXYD2 GAL3ST1 GPI IGFBP3 PGK1 SLC16A3 TESC TMEM141
Column: DataSheet1.PDF-2-class_8

Paper: PMC10945021
